Paper: PMC9845407
Source: Rummagene, which extracts columns of genes from supplementary tables. Genes are given as human symbols even where the study used another organism, and not in the table's order.

Column: Table1.XLSX-Sheet1-NUDT1
Caption: Click here for additional data file
Genes (241): AASDHPPT, ACKR1, AK1, AKAP11, ANKRD46, ANKRD50, AP1AR, AP2S1, ARL13B, ASCC2, ATG4C, AZU1, BABAM1, BAK1, BBS10, BCL10, BCL2L1, BCLAF3, BLVRB, BSG, C4orf46, C9orf72, CAMK1, CARM1, CCDC107, CCDC71L, CD24, CDC34, CDK5R1, CEACAM6, CEACAM8, CEBPE, CETN3, CFAP418, CHAF1A, CHD9, CHMP4B, CIBAR1, CLEC4E, CMTM5, COMMD8, CPA5, CPEB2, CR1L, CTSG, CUL3, DAAM2, DEFA4, DHFR2, DMTN, DNA2, DNAAF2, DPCD, DPM2, DUSP4, ECSIT, ECT2, ELANE, ELMOD2, ELOF1, EPB41, EPB42, ETAA1, EVI2A, FAHD1, FAM204A, FAR1, FFAR2, FIS1, FKBP8, FPGT, FRMD4B, GATA1, GCAT, GFUS, GIN1, GMCL1, GMFB, GMPR, GPR146, GRAMD1C, GRINA, GTF2E1, GUK1, GYPC, H4C8, HAGH, HBQ1, HBZ, HEATR5A, HGF, HLA-DQB1, HTRA1, ICAM4, IDO1, IL1B, IL1RAP, IL40, INSC, ITGAV, ITLN1, JCHAIN, KBTBD3, KBTBD7, KEL, KIAA1586, KLF1, KLHL20, KRCC1, KRT1, LACTB2, LCN2, LMBRD2, LRIF1, LRRN3, LTF, MACIR, MAF1, MICAL2, MRPL12, MYL9, MYO5C, NABP1, NAPEPLD, NETO2, NFIX, NFYB, NHLRC2, NMD3, NPRL3, ODAD4, OLFM4, OTUD6B, PARG, PDZK1IP1, PHOSPHO1, PIP4K2A, PIP4P2, PJA2, PLAG1, PM20D2, POLD1, POLL, PPFIA4, PPIL4, PPP1R15A, PRMT3, PRPF39, PRSS33, PSMF1, PTER, PUS7L, PXYLP1, RAB33B, RAD23A, RBM12B, RBM38, RGS18, RILP, RMI1, RNASE3, RNF123, RNF217, RPL22L1, RRM2B, RUNDC3A, SAXO6, SELENBP1, SFRP2, SGMS2, SGPP1, SHARPIN, SIAH1, SIRAL2, SLC1A5, SLC25A39, SLC38A5, SLC4A1, SLC6A8, SLC7A5, SMIM24, SMIM5, SP1, SPAST, SPIN4, SPNS3, SPTB, SRGN, SSBP3, ST6GALNAC4, STK38L, STRN3, STX7, TBC1D22B, TBL1XR1, TENT5C, TESC, TIGD7, TMA16, TMEM176A, TMEM176B, TMEM38B, TMEM65, TMEM86B, TNFAIP2, TNFRSF17, TNS1, TOGARAM1, TOPORS, TRAPPC8, TREML4, TRPC1, TRUB1, TSPO2, TTC33, TTC39B, TVP23B, UBE2S, UBTD2, UFL1, VNN1, VSTM1, VWCE, YIPF4, ZBED11, ZBTB41, ZDHHC17, ZKSCAN7, ZMAT1, ZNF117, ZNF273, ZNF280C, ZNF302, ZNF354A, ZNF567, ZNF608, ZNF680, ZNF738, ZNF765, ZNF776, ZNF780A
